Paper: PMC8497462
Gene lists read by software from the paper's tables and supplementary files (Rummagene). Names were converted to human gene symbols, whatever the organism studied; row order is not kept.

Column: 42003_2021_Article_2673.nxml--Gene; 42003_2021_2673_MOESM4_ESM.xlsx-Supp_Data_7-Unnamed_4
Caption: We identified six associations with vertigo at six different loci (Fig. **1**)  Genes associated with vertigo, their function and previous associationsZNF91TECTAARMC9OTOGOTOGLOTOP1
Genes (6): ARMC9 OTOG OTOGL OTOP1 TECTA ZNF91

Column: 42003_2021_2673_MOESM4_ESM.xlsx-Supp_Data_1-Unnamed_3
Caption: Supplementary Data
Genes (51): ABCC10 ABI1 AHI1 ARMC9 ARPP21 CADPS CAPN2 CHRM5 CPPED1 CWF19L1 DIAPH3 DPP6 DROSHA FAM168A GALNTL6 GFRA1 GRM5 LIMCH1 MAJIN MAST4 MED12L NME7 NPM1 OTOG OTOGL OTOP1 PEAK1 PRKCQ RABGAP1 RFX8 RIMS1 RTF1 SDK2 SERPINB8 SGCZ SLC10A5 SLC12A8 SPINT2 SPPL2A ST3GAL1 ST7 STMN4 SVIL SYCP2L TAFA4 TECTA TIGAR TMEM236 TTC39B VSIR ZNF91

Column: 42003_2021_2673_MOESM4_ESM.xlsx-Supp_Data_3-Unnamed_1
Caption: Supplementary Data
Genes (9): ARMC9 HTR2B OTOG OTOGL OTOP1 PSMD1 TECTA TMEM128 ZNF91

Column: 42003_2021_2673_MOESM4_ESM.xlsx-Supp_Data_5-Unnamed_3
Caption: Supplementary Data
Genes (41): ABCC10 ABLIM3 ACADVL AGO2 ARHGEF28 ATP6V0A4 BAIAP2L2 C10orf90 CCDC17 CCDC68 CDH23 CHMP4C CLRN2 CRIP3 CTBP2 EXOC6 EYA4 FBF1 FSCN2 GRB10 HLA-DRB1 ILDR1 KLHDC7B LMO7 LOXHD1 MPZL2 NID2 PHLDB1 SH2D4B SLC26A5 SLC4A11 SNAP91 SPTBN1 SYNJ2 TBC1D24 TMPRSS3 TMPRSS9 TRIOBP TUB TYR WDR3
